Paper: PMC12721125 (part 88 of 164)
Source: Rummagene, which extracts columns of genes from supplementary tables. Genes are given as human symbols even where the study used another organism, and not in the table's order.

Column: peerj-13-20467-s006.xlsx-c5_go_v2023_2_Hs_symbols-Unnamed_274
Genes (634): KIT, EBI3, ST8SIA4, TNIP1, GHRH, RIPK2, GSDMD, CNTN2, USP4, CYFIP1, KCNA6, FUT2, DUSP3, SLC44A1, TRAF3, HRAS, SOCS2, LPAR1, FCGR3B, FBXL18, COX6B1, SMAD7, DIRAS1, TIMM44, PLEKHG1, ZFYVE19, PRKDC, MEIS1, CERKL, HOXB6, CYP2D6, TGFBR1, COPB2, MBOAT7, OTX2, CX3CL1, IL4, SHB, IGF1R, FZD4, RAD51C, WFS1, SULF2, FKBP8, SLFN14, FGD1, ECE1, VPS25, CD74, ECSIT, RAB17, CTNNA2, STXBP6, EPB41L5, NAGLU, CNOT6L, TMEM120A, SLC36A4, SSX2IP, ELN, PSAP, MRPL43, PF4, PYDC1, FGF13, IL13, VAMP5, PRKAG3, FTO, PIK3R1, PLCG2, KLK3, NSD2, PIK3CD, ORC1, DNM3, MTCL2, NPPC, CLYBL, IRX1, CFAP91, GDF15, SAR1B, SCN3A, SFRP1, EDNRA, CHRNB4, CTSD, MYOT, ICMT, PIAS4, CREB3L3, MAPKAPK3, DNM1L, RAC2, SP100, NELL1, KIF20B, SCN2A, EQTN, RAB11FIP3, HMGB1, GPER1, PRKD1, PLN, HCCS, ENKD1, TPTE2, LEP, SORL1, HMBOX1, NLRP3, SMPDL3B, SH3D19, ELAVL4, CRHBP, LRP1, MBOAT4, GALK1, PLP1, PARD6A, SLC7A11, EPAS1, TESPA1, LCT, HECW2, IDH2, THBS1, TPX2, PAFAH1B1, CLEC12B, IFT20, GPR183, N4BP1, MYCN, KCNN3, CHAC1, DCTPP1, NRXN3, TPRN, CHMP6, CATSPER3, OPRD1, SNCA, ZMIZ1, VIRMA, STAG3, XRCC6, HOXB3, CORO1C, FGF2, THOC2, LETM1, STS, RAMP2, HTR1D, UPP2, KL, RAN, GJC2, SLC12A8, PHF14, MBTPS1, SMS, SLC9C2, TRIM28, CLSPN, SRC, RIGI, SMG7, RBBP6, SIRT1, FN1, MDFIC, CYLD, GDF2, LSM2, YAP1, DPCD, CDON, CYB561D2, NRAP, RAB8B, MMP24, SSTR3, TERF1, MCM9, KAT2B, NRARP, LTF, RBM11, NUDT18, FAAP100, TTBK1, EHD3, OR51I1, PLA2G5, SELENOK, FGF9, TENM3, RYR2, FOXJ2, HERC5, FA2H, FGFR2, HCN1, SRFBP1, DIS3L, EVX1, FGF8, WNT9B, LGMN, MAOB, KCNK2, GFRAL, PICALM, DEGS1, NRG1, MT3, S100A11, RPL7A, SHISA6, CHP2, CDK5R2, IRAK1, COLEC10, FGD5, FGB, NDFIP1, CD83, YWHAE, CTDSP1, SNX6, SYK, CYP24A1, STARD13, DVL2, ODAM, TBC1D3C, NPM1, PAK3, STXBP2, HRG, PPP4R1, MAP3K7, CLTB, MAP4K1, EFS, TAF5L, GNG7, SOX12, DNAAF1, RETREG3, FLNA, PRKCQ, SNRPE, CSRNP1, FZD7, KMO, CYB5A, RNASE3, LMAN1, EXT2, ITGB3BP, NEK2, VPS9D1, IRX3, DVL1, MAPRE2, CDK18, SLC24A4, INPP5J, CTNNB1, RNF175, FKBP7, STK39, SPI1, DIAPH2, GZF1, OR52E6, IL36R, RBMXL3, GLE1, MED1, P2RY1, MFN2, RB1, NOG, TRIM5, PCSK6, SOD3, SLC16A1, NGRN, FKBP10, LGALS9, FOXK1, GDF6, GDF11, DYNLL2, ITGA2, JAML, CLCN5, GPRC6A, HACD3, SHISA9, SMARCD1, HELZ2, SOCS6, KLHL22, SCRIB, EOMES, EP300, CLU, HGF, TEX261, IL15RA, HNRNPC, PTPN22, FGR, PLCXD3, INS, OPRM1, CCL4, SLC8A2, CPLX2, TLR4, IRS1, UTP14C, PDLIM1, F2RL2, DHRS3, EIF3C, GK2, MFHAS1, CHMP4C, TENT5C, STX2, GLP1R, TRAF7, CHAF1A, WHRN, H3C14, CLDN17, DDAH1, VEGFB, ZNF281, KCNF1, FOXE3, ELAVL1, TANC1, TNKS2, ODF2L, NLRC3, MYH7, IDO1, NUP98, SMARCE1, CILP, PTPN1, POMGNT1, RHBDF2, FN3K, RASA3, GPC1, YY1, HLA-DOB, CIB2, RASAL3, CH25H, RANGRF, RNF185, FCHO2, CCRL2, NUMA1, TRPV1, SIRT2, IKZF5, PLAA, MTMR2, MTAP, DDX39B, NFATC3, TOMM6, TLR2, MORF4L1, RUNX1, KRT18, IRF2BPL, NPC2, HNF4G, HK1, SYTL4, PPP2R5B, S100A9, MYOD1, KCNQ1, MAP3K8, IFI35, FNTA, FTH1, DNAJB6, IGF2BP2, GAPT, LILRA4, NFKB1, TARS2, PTPN11, LYN, ERCC6L, CEP295, PRKD2, SPRR4, SERPINA9, DDI2, SNX4, PTK2B, FBLN5, H4C9, CASQ2, KCNB1, GOLGA8A, HTT, CXCR1, DUSP19, VEGFA, SPTA1, RPL14, VASN, MYMK, PF4V1, WNT2B, CYP4F2, NUP210L, CCT8, GRIA3, OR4K17, IL1B, NOS2, CYP27B1, INTS3, FOXO4, MEIS3, S100A8, ITGA5, MAP1B, STAT6, MSH4, SLC22A24, SLC1A2, EDN1, GCHFR, LAMC1, PECR, CD5L, MAGI1, PDE1B, LTB4R2, PRKCD, CSE1L, IQGAP2, CPAP, MME, CFAP206, ENC1, KCNH5, REST, UBE2K, LVRN, TLR3, DPH3, SYT1, SFRP4, HSPH1, GOLGA7B, FITM1, MAP1LC3B2, SCN4A, TOP2B, OTUD5, FAM8A1, MMP13, RAD17, NECTIN1, KIF22, CFAP69, TRAK2, IFNE, WASL, RASGRP4, GSTP1, S100A7, PRSS12, HSP90AB1, SPRR1A, PNPT1, RARA, RBFOX2, NDUFA3, OR4N5, MMRN1, ERBB3, TSPAN15, EFNB3, PRKCB, MRPS25, CEP41, LRRC15, HECTD1, USE1, NOTO, LRP2, EDNRB, PIP4K2A, LRRC8A, TP53INP2, FILIP1, WNT3A, SGCA, SLC39A5, RHEB, EPHB2, PICK1, TARDBP, DNA2, DPY30, MYOZ3, POP4, CDKN1A, BRIP1, FBXO38, SLC25A17, JUP, INCA1, NOTCH1, USP29, PEX12, FTL, SLC4A7, FBXW7, PHB1, WNT11, FMR1, ITGA8, RBMY1F, NCBP1, CLOCK, CDH1, NEU2, LRIG2, TUBA1A, CSF1, EGFR, FOLR2, FZD5, PRODH, MTCH1, NDUFA13, HIF1AN, MMP3, ZP3, POLB, MIF, NDRG4, CFLAR, CHMP2A, MTFR1, SLC25A30, PROC, H3-7, CLRN2, TMCO6, WNT4, DEFA1B, ROBO1, TGFB3, CHRNE, HPX, SLAMF1, RHOBTB2, GJB3, NGF, TCAF1, ZDHHC24, SMAD5, CUX2, SRGAP2, PXN, KCNC1, FPR2, PDCD10, PHKA2, PPIA, OTP, GALNT1, CECR2, CIDEA, LSG1, NUMB, GPM6A, TNFAIP6, GCNT2, DMP1, SEMA3D, CAV1, OR2L8, WWTR1, EGF, MTMR9, XRCC3, FLYWCH1, KCNG2, DHCR24, SPPL2C, LHX3, TBL1X, GIGYF2, LUM, NEUROD6, KLHL25, CD63, KCNMA1, SNX1, FOXP3, DUSP22, CCR7, SMAD3, FIS1, TNF, MRE11, VAX1, SPRY1, KDM5B, NLRP10, CCL3

Column: peerj-13-20467-s006.xlsx-c5_go_v2023_2_Hs_symbols-Unnamed_275
Genes (650): PRKCE, EHD4, USP37, PRSS2, TRIM52, S100P, NDUFA5, POP5, NLRC4, KCNC2, IDO2, MYOCD, NOC2L, EXOSC9, F2RL3, RAPGEF3, SYT2, CX3CL1, VTN, RIOK3, CFAP70, SLC27A2, MPP2, WDR4, DDIT3, CAV3, LSM3, CFTR, NRP1, CITED1, MIF4GD, EP300, RAB9A, EHMT2, UBE2S, TOP3A, PSAPL1, SYT10, EGR2, TMEM147, OSR1, RPL7L1, FBXO4, IL4, SLC8A1, NPLOC4, KLK4, PHKG1, CFAP73, TOX, CHCHD1, LIM2, LRRC26, OTULIN, HAP1, FHDC1, GMNC, GSTP1, HNRNPD, HIP1, GHR, OTP, NUP62, CSRNP2, CNKSR3, NQO1, CATSPER4, DNAAF10, MAS1, GPRASP3, INS, GINS2, HTRA2, SNX6, IRS2, KAT5, CDSN, PIP4K2B, SUN1, ZDHHC3, MAP3K9, CD84, SCAMP1, TRAF4, TEF, POT1, STX3, EGFR, SYNJ1, UBASH3B, ITGA2B, MYPN, WNT1, WNT11, IRX2, USP44, PHF20L1, KATNA1, WASHC5, RB1, IDH3A, LCK, ATP5IF1, PIH1D1, MEN1, STAT5A, SLC16A10, COA1, HCRT, TRIM3, DHCR7, NECTIN1, SCN5A, FOS, PAK1, SMO, SPG11, TLR7, KMT2D, MAP1B, FAAP20, FERMT1, SHISA2, PNPLA8, NF1, CNTN4, SLC52A3, NEK6, KCNH6, CLEC4D, RBM14, THOC1, PDGFA, NIN, ZNF207, GOLGA8B, ERF, MALT1, SORBS1, NFKBIL1, NEU4, LURAP1, TAX1BP3, VGF, WNT3, DIAPH1, PGLYRP1, DENND4C, CKLF, EPS8, H3C15, FARS2, PIP5K1A, TOP2A, DCXR, OR52E8, MEIS2, SLC12A9, FUT3, KCNH2, GALNT11, KLRB1, GOLGB1, KCNN4, CPLX3, TNFRSF10A, TERF2, TRAF6, FGF10, ST8SIA5, TMEM120B, SCN3B, GK2, NDC80, TENT5D, SH3RF1, HEXIM1, CHRNG, DOLPP1, MAFB, CEP43, PTPN6, PRKD1, TRIM46, ZBTB38, CX3CR1, FOXL2NB, CLSPN, KLHL3, PRKCZ, NDEL1, FZD6, HBEGF, PDLIM7, KLC3, CLDN4, ISL1, RELA, GCNT3, RYR3, HRH1, NET1, CHEK2, LTBP1, SPTAN1, SLC25A31, SNRNP70, FCGRT, SNX7, CYP2D7, COX7A1, LRP1B, OMP, CORT, CERS1, CLCN6, NT5E, NEDD9, IGF1R, IL17A, STK11, FOXO3, CXCR2, MRGPRX2, MKKS, ISG15, DEFA3, FGFR4, CD151, TRAF2, IL1B, EDNRA, SLC1A3, TRIOBP, RASGRP1, CLSTN1, EPPK1, NDP, CASR, PGP, G6PC2, IRAK2, WHAMM, RNF19A, TTPA, SOCS3, TARS3, DYNLRB1, MYH7B, ITGA6, LDLR, SLC25A18, TUBG1, PLSCR1, CFAP210, MBOAT7, MAP3K1, MAP1S, LRRC8B, RHOG, CHD1, PDE4B, CYBA, TNN, RARB, INTS7, RNF10, TLR6, RBMY1J, SP100, OPRK1, GRIA4, MYOF, TOMM7, KCNQ1, WNT4, GLUL, NPHP3, SLC11A2, SLC38A1, IRF1, HEG1, MED1, MSH5, ENG, ERBB4, LILRB4, SERPINB1, XXYLT1, PLA2G6, PPP5C, SEMA3E, PPIF, TCAF2, PIK3R2, KLB, HSP90B1, CCT2, FBXL19, DVL2, FITM2, FITM1, MYOG, FN3KRP, OR51I2, ROR1, IGF1, NEGR1, HMGB2, ZDHHC16, IFIH1, RBMY1A1, LPCAT3, TNF, CHRM1, DIRAS2, WNT2B, CTH, MAP4K2, SNW1, PPP1R42, HPGD, FOSL2, PDE6B, IQGAP3, HIPK2, EPG5, SNX2, FGD2, SCNN1B, ZNF3, MRPS26, GDF7, SMPD1, S100A8, CDKN1A, FGD6, SPRY2, SPHK1, GPER1, ME1, CDK19, SNAPIN, KRT17, CLU, MAPRE3, PTPN2, OPRM1, RBFA, SGCB, FTMT, GZMA, SNCA, DMRT2, RPL30, GDI1, DISC1, HLA-DPA1, LGR4, SIN3A, KDF1, NEUROG1, COPE, NPC1, MNS1, TBC1D3D, LRIT3, DDX3X, SMARCA2, PSEN1, FOLR3, SPI1, TENM4, RNF180, JMJD1C, TAL1, CDKN1B, HAND1, FOXF1, ELP3, SLC8A2, WRN, ERCC1, RAB13, ECE2, FYN, RAB1A, ITGAX, PICK1, TLR9, SNTA1, ZP3, CYB5R4, GALK2, MORF4L2, SPRR1B, IFI27, MRPL44, SNRPF, CHAF1B, VEPH1, ING2, GNAI1, KRT8, SCN4B, VEGFA, CHMP2B, ELANE, PXN, COPA, KAT2B, RGN, DOCK1, GH1, SLC11A1, STAMBP, GPT, PLEKHG2, CD81, GGNBP2, FADS1, PROCR, CRIM1, IGF2, NGFR, DNAJC2, PCDH17, ZBED1, HNRNPU, RIPK3, FLCN, NAGK, KCNB1, IGF2BP3, THBS1, SPTA1, LMO3, STK4, CSF1R, SOX13, KISS1, SRI, FGFR1, HRC, SLC44A2, DUSP3, HIGD1A, PRLH, ELAVL4, FKBPL, EDN1, SUPT6H, LRP1, PIK3CA, LTV1, MTOR, NSG1, NOTCH1, UTRN, GLRX, GHRHR, DAW1, OFD1, FOXK2, SIRT2, PFKM, MIA3, CHRND, ZFYVE26, PREB, PDCD4, DYNLT1, MAD1L1, PRNP, THOC3, DNM2, NPM1, KCNA7, TSLIG3A, EED, FLNA, CCL5, TGFB1, OR2M2, EIF3D, FKBP9, OVOL1, OR4P4, FZD8, FLOT1, MMP14, TBX1, CHMP7, RBFOX3, OCLN, SLC7A5, GATA1, IL2, ENSA, MAF, RASIP1, IRS1, MAPT, SPNS2, TRPC4AP, FNIP1, EHD1, HOXB7, BRSK1, RAD21, STOML2, FCHSD1, CDK1, VAMP8, FTL, RAMP3, SELP, SIRT1, USO1, ZFYVE27, NLRP3, DVL3, ZAP70, RNASE6, DPP3, PRL, FYRD1, TF, MRNIP, LMNA, TACR1, SSTR4, DDIAS, HIBCH, PLK1, DIO3, FHL1, PLCZ1, NUDT19, SOD1, RAB11FIP5, CEP295NL, OVOL2, GNG8, SMAD4, IL4I1, HRNR, CTPS1, PTPN13, NFATC4, GAPDH, TNXB, FBXO39, XIAP, OR4K2, P2RX7, RBBP8, CDIPT, HTR1E, PIK3CG, DPY19L2, ZBP1, MAP1LC3C, SMARCD2, HELB, SCN3A, POMT2, CTNNB1, GPR37, CYSLTR1, DQX1, SUMF1, KIF23, GPR158, CIDEB, SHISA7, CNOT7, ERCC6L2, SLC9A1, RHOBTB3, SLC25A23, EMD, MARK4, PLAA, OCA2, PARVA, PRKN, POLR2G, CTDNEP1, TMSB4X, CTSF, SERPINE2, MTFR1L, EYA1, PMS2, NR0B1, MED12, STXBP3, IWS1, CTSH, SURF6, MMP2, RAG1, MYOC, RGMA, KCNQ2, PIK3C3, SLCO1A2, FKBP1A, RXFP1, TAF6, IFNG, FOXP3, OXTR, H3C1, MBTPS2, FGF20, MTCH2, FSHB, GDF15, MUL1, PYDC2, HMG20A, P2RY4, EDNRB, TWF2, FOXJ1, KCNB2, CYP1B1, MTHFS, HK2, CYP26B1, CFLAR, LRRC10, MMP9, TIMM50, KIF5A, MED20, SLC22A2, NUP214, FURIN, CYP4F22, ZEB1, CHMP5, KCNG1, DYNC2H1, CREB3L4, CD6, RER1, MSN

Column: peerj-13-20467-s006.xlsx-c5_go_v2023_2_Hs_symbols-Unnamed_276
Genes (639): SGCD, EREG, GPT2, CTSK, SDC1, PABIR1, LRP2, SOX17, MAPK3, EHD3, MARCHF1, GFRA1, TLR8, TBL1X, PLCG2, PLD1, DZANK1, FGFR3, ZW10, CHP1, PITX2, MYOD1, RIPK2, SPHK2, RAD50, CAV1, HIP1R, SKP2, MAP1S, PARVB, CLIC1, NF1, ZBTB1, LRRC38, GNGT1, COPG1, IGFBP5, OCRL, STC1, ERAP1, CEACAM1, TRIM58, IFNB1, RBM10, MYL11, SIN3A, RIPK4, KLF7, SCAMP5, FLNA, CXCR3, CCN1, FOXL2, PPME1, MYH14, TMF1, SLCO1B1, IFT70A, FBXO7, SNX10, CNPY2, RBIS, RPP14, SHISA8, NLRC3, MAP2K5, NLGN1, FLOT1, EBI3, CDK2, IST1, CTSH, NDE1, TBX21, CD84, FADS2, MTMR2, SORL1, DZIP1, FXR1, DIRAS3, DDOST, MEOX1, CHMP3, CFAP221, ONECUT1, STARD13, SYT4, CYBA, CFTR, KANK1, NAGLU, CYBRD1, LRRC8C, MEIS3, GNL3, SLC15A2, YAP1, RAB7B, MYOCD, PTGES3, HRH2, N4BP2L2, LTBP2, ESR1, TRIM13, GATA2, PDPK1, CLCN7, CD68, RAC1, EIF2AK4, SLC38A10, PTGS2, TGFBR2, OR4Q2, TMEM147, CDS1, KCNQ3, SCN10A, CD177, DONSON, SLC13A1, SLC2A1, MAP3K7, DEFA4, MOAP1, IGF2R, SH3RF2, MAS1L, MSH6, SLC12A2, SPPL3, GDF9, IRS2, DPYS, SLC16A2, GH2, INCENP, FTCD, TBX18, FCHSD2, CITED2, MED12, RASA1, NEUROG2, DHDDS, NR0B2, RNF181, NEDD4, YES1, EFNA1, DLG5, GAB2, IRAK3, FRZB, HYOU1, PDE6C, SCRIB, ZCCHC4, SEH1L, EPRS1, EPC1, HMSD, GDF2, TOMM70, SMAD3, RBMY1B, SLC44A3, LAMA1, LRIG2, DDRGK1, RAB21, UFL1, ZNF207, XYLT1, ZFYVE28, CUEDC2, SYCE1, FOXC1, GRID1, TBC1D3E, HSP90B1, CTPS2, UBLCP1, CRACD, CRK, SPTAN1, PDGFB, ZHX2, FGD3, CBARP, CHRNE, EEF1A1, TICAM1, PSMD10, IDH3B, MAVS, RHOQ, DNAAF11, EPAS1, CEP70, EFCAB9, SPRN, RNF112, PIK3R1, RBM46, KCNC1, CXCL10, HOXA1, GOLIM4, TNF, GALT, SIRT2, RARG, OR52H1, CYP26B1, DERA, NUDT2, NPC1L1, MPHOSPH8, FOSL1, CDK16, MYH8, RPL38, SQSTM1, ZDHHC4, HLA-DPB1, PSEN1, PLA2G7, DOCK10, FERMT2, CYP4F3, HEXIM2, PRKN, MRPS27, PCDH8, FOXF2, RC3H1, SYT11, LDB1, MICA, SLC9A4, WAC, GLI1, IL6, THEM4, PRR5, PTPRC, EYA1, SUMF2, FGF10, RAB9B, MUL1, CPNE3, SUCNR1, MAP4K1, NPTN, EPGN, FLG, POP7, SCN5A, FLT4, EZR, NLRC5, MEGF8, CNGB1, SOX15, NTNG1, SPINT2, FNIP2, TAT, PROS1, HAND2, H3C10, PRSS21, RGS2, PTPN22, STOX1, ERFL, HK3, ODAM, OOEP, NDN, CLSTN2, DKK1, WDR19, PPP6C, MTFR1, MRPL45, WEE2, ZP4, IRF4, RNASEH1, MMP15, RAB14, ELOB, MEF2C, CYP27B1, H2BC10, MAP2, PREX1, OR4K3, PKHD1, SYP, SP1, DDIT3, SOHLH1, LEPR, GAK, PROK1, LYN, MALT1, FST, LRP6, ZIC1, FZD7, FRG1, ST8SIA6, SPAG5, EML1, TGFB2, MLST8, UVRAG, SNX12, RAG2, PAX5, TP53BP1, PHKG2, PIAS1, ROR2, CORT, MFSD2A, OSR2, LIME1, GLRX3, CSF2, MAD2L2, EIF3E, CHD1, CSRNP3, FHOD1, CHMP6, PARP3, KATNAL1, PAX6, XBP1, DOCK1, NISCH, ZFPM2, FIBIN, POLR3B, SPTB, LACRT, ITCH, CLEC4E, HNRNPF, MSX1, ITGAV, TEX14, CCL7, IQGAP3, TP53, KCNB2, CNOT7, VCP, THOC5, PIP4K2C, PRKDC, RHOC, EIF2AK1, NOTCH2, PPP3CB, MAP2K6, ENKUR, PLEKHG3, LILRA2, STK24, NOD2, FBXL2, FGF20, TNFRSF11A, KAT6A, FUNDC2, CXCL12, MVK, TOB1, IL4, MMP28, NAPA, TBX3, NLRP1, PYCARD, TSLIG3B, FUT4, IFNG, MSH2, CLCF1, SOX4, CHCHD10, CYP2E1, CDKN1B, KCTD17, TPBG, SLC8A3, WBP2NL, CDKN1C, SLC27A5, CTNND2, EHD2, GAS6, DEFB114, STX4, CHIC2, SCCPDH, HES1, SOCS5, EFEMP2, TIMM8A, HSPA1A, MRLN, DVL3, KLHL10, CHD7, LALBA, PAF1, GHRL, SUPV3L1, SMO, SMARCD3, GIT1, IL4R, INPP5A, DAZAP2, SSTR5, MCAT, LSM4, MTERF4, CREB5, LRRK2, ITGB1BP1, KCNA5, EIF2AK2, LIMK2, DNAJC3, GPR37L1, PLPP3, UBXN6, KCNG2, RNF19B, RASSF1, TNK2, FITM2, IFNK, OAZ1, COX7A2L, STRIP1, E2F2, PRG3, EDN2, KLK5, CD86, EEF2K, RELN, IL20RB, PPP1R15B, FBXO4, HSPB2, ING5, FLCN, TCF7L2, HIGD2A, DAAM2, HSD17B12, FREY1, IARS1, ORAI1, GRIP1, FSHB, GNB2, MYRIP, IL1A, SUV39H1, GPR68, CHST4, PTPN2, NEXMIF, SLC5A8, KCNH6, HMGA2, RORA, MAP1LC3A, ZNF337, DQX1, OR2M3, GCNT4, H3C2, HOXB8, CEP350, ATP5MC1, PIK3R3, KDM5B, UBE2I, CERS2, KCNAB1, MKLN1, PIKFYVE, MCIDAS, EPS8L1, L1CAM, INTU, NPPA, SLC9A1, SLC25A19, FCN1, ZNF804A, DR1, SCN4A, PRC1, CGAS, PIGK, MED21, HTR1F, WNT5A, CFAP91, FTO, KIF5B, WDR5, GOLPH3, THRAP3, IGF2BP1, TRAF5, KIF25, ZC4H2, RBBP8, TACR2, OPRD1, VASP, TMEM98, TRAF4, SPRR2B, MTLN, CFB, NPM1, SPRR2A, ZCCHC3, FAAP24, POU1F1, NUP35, KCNQ1, FGF21, WFIKKN1, FANCM, SERPINB10, FLT3, PAK2, HAPLN1, XIAP, CNOT8, RANBP2, NR2F2, TSHZ1, KRAS, NT5C2, LY9, CNTN5, F3, GALNT13, CCT4, DYNLRB2, MTCL2, FARSA, MAPT, KCNH7, WNT3A, SCX, CLTC, SLC24A1, NIPBL, CTHRC1, RIT2, IRX3, PITHD1, HLA-DRB1, SH3TC2, SLC25A4, ITGA3, NGLY1, RAB12, NIBAN2, ZMPSTE24, PGLYRP2, TOP2B, DICER1, GNAI2, NEDD9, LRRC27, SNRPG, KLRC1, GINS4, PAFAH1B1, LMNB1, SEMA3F, COA3, BRSK2, S100A9, KCNC3, OLR1, TRIM31, HPSE, CIDEC, HCRTR1, PRKCG, IGF2, RBM15, NDUFA6, JADE1, VIL1, NEK7, ISL2, TFRC, PIP4P1, LRP4, CHRM2, TAF6L, TSPAN17, RASSF5, PARK7, FOLH1, STAT1, GPR176, SNX17, FUCA1, MTFR2, SOX11, ITGB1, CCT8L2, NR1I2, EP400

Column: peerj-13-20467-s006.xlsx-c5_go_v2023_2_Hs_symbols-Unnamed_277
Genes (638): HNRNPH1, EDN3, CBLIF, SCYL1, DOCK4, PDE4A, PDGFC, POLR3C, RBM11, THPO, KATNB1, SNAP25, PBXIP1, SOX11, TSC1, PLA2G10, GATA3, MTA3, ITGB1, JADE2, SYCE1L, TMEM168, TARDBP, CAV2, MALT1, EGR1, MDK, NDRG3, GMCL1, NID1, PPP1R8, SLC24A4, RHOD, GPR55, GPRASP3, CITED4, RBL1, DDR2, LTBP3, CNOT9, SCN4B, DLGAP5, LRP8, NF1, SOD1, HRH3, ITGA4, HTR2A, KCNQ2, FARSB, CCND1, EIF4A3, LRRK2, ERBIN, CAV3, RANBP6, HYPK, MAP2, MICOS10-NBL1, ZDHHC6, FOSL2, PASK, SRC, MYOF, FAM20A, SPTB, ESR2, FLT1, GCK, LY96, CREBBP, SQOR, SYT5, GAD1, KCTD7, IGFBP1, EPHA2, WNT3, GNB5, WDR48, LANCL2, SNCA, KCNC2, CXCL13, CSRP3, RAX, INS, CTLA4, FOXG1, SPI1, RAB21, RBM15B, PAX6, FOXC2, RC3H1, SCN5A, IGFBP3, GIT2, INPP5F, SYT12, S1PR1, ZNF146, TNFRSF11A, UBAC1, VDAC2, NUP37, CHGA, HGS, FGF12, CEP78, GFRA1, SLC13A2, HKDC1, FCN2, RNF213, PTH, TRIM32, PARP9, GDF3, EIPR1, DHH, DRC7, TAF7, IFNG, PINK1, ITGB3, SNX3, MAPK11, CDKN1C, CREB3, NT5C3A, MTMR2, EFNA5, INHBA, TIRAP, SEMA3G, PLD2, GAPVD1, RORC, STK25, PRSS2, SNX19, DDX49, CYC1, SPAAR, LRRC8D, PPP1R10, CTTN, HSPA1B, TAF1, CCL8, PRLR, EIF4G2, GALNT16, CLSTN3, PAXIP1, SOSTDC1, CHMP7, GNAT1, TAF10, PIP4P1, NIPBL, CRIPT, COPG2, CLEC4G, SYT1, DERA, TCF7, MAD1L1, PCLO, H2BC11, KLRC2, PLSCR3, MTA1, FBXO42, HOXB9, PLAA, OSR1, NPC2, ISL1, SGCE, MUL1, OPTN, MAPK8IP1, MMP19, POLD3, CD9, MOSPD2, RNF182, GHR, IARS2, NGEF, DBNL, LUZP1, GNAI3, HTR1B, INPP5D, GHSR, FBXL20, TDO2, IVNS1ABP, HIF1A, STC1, RPP21, TRIM59, KIAA0319, FBXW11, SOHLH2, HSP90AA1, TRAF6, MLXIPL, FGF23, PKN2, RBPJ, RAC1, CD200, IL21, UNC13D, FMN2, CDKN2A, DNAJC7, FOLR1, COX17, PPP2CB, EAF2, MSX2, CTSG, PAK3, CD74, LAMTOR1, TCP1, TGFBR2, CHMP4A, SLC38A11, MC1R, PTGIS, CYB5A, RBMY1D, FUT6, CEP43, LSM5, FHOD3, SCG3, TFDP3, GNL3L, PSME3, FBH1, CYP27B1, FOSB, MARCHF10, GRIA1, IMPDH1, VPS35, TIMM8B, DRAP1, MRPL46, MYO6, RILPL1, RABL2A, SCN7A, PLAT, NEUROG3, LAMA3, RB1, NAA15, WEE2, SEC31A, FRRS1L, GATA1, ZWILCH, CHD1L, NR1D1, THOC6, NPRL2, DRP2, FAF1, CHRM3, RDX, HAVCR2, NSDHL, LMNB2, PEAK1, MAP3K8, CYP7A1, CNTN6, IL1B, STC2, CERS3, SLC9B2, PTPN6, KNL1, SOS1, TNFRSF1A, OR51L1, WFIKKN2, CDS2, FLG2, DZIP1L, HMGB1, ITGB1BP1, KCNE1, CXCR4, DPF1, LTF, VPS28, LIMK1, CHCHD2, EPS8L2, VAMP2, SVBP, PRKN, PRAM1, SELP, TBX3, SCN11A, LRP5, IL5, SUPT6H, NDEL1, PIGU, OR4K5, ENDOG, TNC, PTCH1, EMX1, H3C3, HRG, NLGN2, NGRN, TPBGL, KCNB1, OAZ2, ORAI2, FZD8, RAC2, STARD8, DYNAP, SLC2A4, EFNA1, CLIC2, CDC34, PTPRJ, CD19, ROS1, RAB13, OPRK1, ZIC1, EHMT2, MITF, TP53, SMARCE1, MCM3AP, XPO1, TF, NPM1, PGLYRP3, MPV17, EPAS1, NAIP, RHOQ, BTAF1, TP53BP1, ZNF365, GPX4, FLAD1, LANCL1, PAG1, PIK3CA, SLA2, EFNB1, FURIN, TNFSF12, NOX4, MEIOB, ZNF343, CDK5, SHISA9, ZAP70, RNASEH2A, TBL1XR1, FXN, PAX8, CFAP97, ERG, EPB41L5, HPX, CYBRD1, HES6, MTFP1, CITED1, CLEC11A, FTSJ3, FGF22, DEFB118, FTSJ1, KCNAB2, IRX5, DKK1, COX7B, CHP2, PKN1, CHID1, MRPS28, NTRK1, WNT5B, PTPN22, COA4, SLC15A2, FIZ1, XPR1, CNP, CNIH2, SLC12A5, HSP90B1, OVOL1, CSF3, NTNG2, VCAN, NOCT, GORAB, PLEKHG4, SLC44A4, SLC25A2, SLC6A4, SP1, RAD51, DEFA5, CDH4, PIWIL1, SIRT4, SHH, LIN7A, LRRC52, SNAI2, FSTL3, NPC1, RAB38, TNPO1, ZEB2, ENPP4, KATNAL2, XRCC2, RNF125, TGFA, PRKCD, COA8, CTSL, CDK20, GABBR1, ITCH, TSLIG3C, MEGF8, MORC2, SLC17A6, NLRP1, RNF19A, FLOT1, PPARG, NLRP10, SERAC1, HCRTR2, OR52I1, KLK6, HAPLN2, TTC39C, IDH3G, NOTCH1, KCNC4, DOCK2, MTRR, HLA-DQA1, KCNG3, SLCO1B3, CFAP276, NRG1, STXBP1, DGAT1, P2RX1, TRIM28, PTGS2, SH3RF3, SWAP70, EML2, TICAM2, PRSS22, IFT22, IL6, MDC1, TOR1A, PEG10, KCND2, MYO15A, MARK2, EZH1, ZBTB7A, GML, DNAJC13, SLC25A5, RC3H2, WNT4, TGFB3, MTCL3, MYOD1, STRN3, PRR5L, CRTC3, RBM34, DYNLT2B, NEDD9, PROZ, MAP4, EIF4G1, F7, EPS8, ZPR1, OR4Q3, ROCK1, SINHCAF, FEZ1, CEACAM19, SPRR2D, MBL2, CXCL12, EFTUD2, WDR5B, CHUK, NR3C1, NAF1, ELANE, NUDT3, FUCA2, PRKAA1, LRP6, KCNQ4, ERAP1, STT3A, SLIT2, SPN, CFDP1, ESR1, ITGAV, PTK2, DNAAF2, FXR2, GSK3B, NDUFA7, LIFR, PIP4K2A, HBP1, POU3F1, TBC1D3F, E2F2, FLOT2, OR2M4, RPL6, FUT7, IGHMBP2, REST, ZFYVE9, MSN, NLRP12, MTFR1L, SOX4, MEGF9, IFNL1, GNGT2, TBL3, CHAC1, HMGA2, KCNH8, IRAK4, SPTBN1, NKIRAS1, MAPK1, ECE1, CTSK, RNF217, TLR9, KIF26A, PDE8B, MED12L, GFPT1, LEF1, CNTD1, KIF5C, PARP6, MAP3K5, XYLT2, MYH9, ISLR2, CLCNKA, MAP2K1, SRI, MAP4K2, FGD4, FOXN3, SCAP, HINT2, DRG1, KSR1, RAB22A, GOLPH3, SMPD1, PACSIN1, RARA, LILRA4, ATP5MC2, THEMIS, SERPINB11, CYP4F8, ONECUT2, FER, SPTA1, CYP2F1, PDGFD, WEE1, H3C11, ZIC3, TRAK1, CHD5, MYOZ1, FSTL4, HOXA10, HLA-G, NCALD, PPTC7, FKBP4, ZDHHC12, SQSTM1, DAB1, GRID2, TPCN1, SLC18A3, PLA2G4A, KCNIP2, ITGAX, NCSTN, MVB12A

Column: peerj-13-20467-s006.xlsx-c5_go_v2023_2_Hs_symbols-Unnamed_278
Genes (630): STIM1, RANGRF, SPAG9, CLCN3, MTFR2, TMEM131L, VPS4A, GAD2, RYR1, NLRP11, TRIM6, WNT7A, KCNAB3, KCNIP1, JAK2, SAXO6, NALCN, TENM1, GPS1, HTR2A, H3C4, NAGK, LRRC8E, IL20, GDPGP1, ECM1, NSD2, CD81, DROSHA, NECTIN2, NBL1, INSR, MDM2, ERBIN, NKIRAS2, KCNQ3, PELO, FGF7, CYB5B, CHERP, ZNF350, FAM111A, EFNB2, P2RY1, SAA1, FERMT2, PRKAA2, SLC25A6, CDH5, PLAAT1, SLC13A3, WDR6, MTMR2, ESR1, MYL1, MLH1, NINJ1, GMCL2, NARS1, IFNK, SCN1A, LRRK2, PAQR3, WNT5A, CNTF, NOG, CLTA, ZNF207, HM13, TNFRSF1B, STK39, TELO2, SEMG1, CNR1, HRH4, MEF2C, HPX, CDC42BPA, HAPLN3, OVOL2, TBC1D3G, COPZ1, WASHC1, OR4L1, DLC1, CYP11B1, LTBR, OR51E2, OXSR1, SLCO1A2, MAP4K3, ECT2, PRKCE, CYSLTR1, GRID2IP, LATS1, KDR, TRO, ZWINT, CNTNAP1, RELA, DHRS3, FCER1G, MYOF, SEPTIN2, RBL2, FLCN, TBX18, CYP4V2, SOBP, DEPDC5, PIP4P2, SERPINF1, PTGS2, DNMT3A, EDN1, OR51M1, TH, DNAAF3, HLA-DQA2, CCN1, SIRT1, FGD5, CCND2, EGFR, PIK3CG, SP3, KATNB1, MED1, FADS3, PIK3C2A, KLRC3, LEP, GOLGA2, KCNQ5, FCN3, LTBP4, OAZ3, TAF7L, RNF135, FLT3, EIF4ENIF1, VIL1, SLC17A3, WNT6, SLC38A2, MIF, CEACAM5, ZNF212, CYP27B1, SLC11A2, GPAA1, OR2M5, PTPN23, TRRAP, DPF2, CHCHD3, FUT9, NSL1, MALT1, VASH1, UVRAG, ITPR1, MAPK3, ROCK2, PEAK3, PRSS23, E2F4, TSC2, GNL1, FOLR2, NEB, GHRHR, KCND1, RPTOR, KDM4A, LAMTOR2, KIF26B, HOXC11, DERL3, RPS3, FOXA1, CREBL2, RC3H2, ITGAL, JADE2, SPTLC1, SHH, CLEC4D, LNPK, FASTKD2, SMAD7, CEACAM1, NLRP10, ZFP36L1, TRIM34, SRSF3, NUDT14, HTR2B, NDUFA13, HHEX, CHP1, PLB1, ILF3, RPP25, PDGFD, PRDX1, RILPL2, CNOT12, FOXF1, RCN1, GOLGA8G, NDEL1, IFNL2, SNAI1, KIFBP, COA5, INPP5J, ZIC3, IGSF9, ZG16B, CHD2, PPEF2, NCF1, IFT27, RHOF, SGCG, NR2E1, XRCC4, FBF1, DYNLT4, PTPN1, FYN, JADE1, GDF5, CERS4, TCTA, GFPT2, FLRT2, SIRT2, RAB29, EMX2, OR52I2, TRIP13, SPOCK1, CCDC51, TULP3, HMGB2, NUDT4, RAD51AP1, SLC25A20, SLC2A8, ENAH, TNFSF11, TRAK2, CUL4B, KCND3, E2F7, NUDT15, FSCB, PTEN, PPP1R11, CLEC6A, CEP83, NR0B1, EPHA4, SYTL4, TBK1, TBX5, PTAFR, MEOX1, MTOR, RAB3A, IRF1, CSH1, STYXL1, PIK3R6, EPC1, DAB2IP, PRG2, GOLPH3L, STAC, SCN5A, HDGF, GJA4, NR2F2, H3C12, RAC3, ITGB1, POFUT3, SOX10, FXYD2, PTPN6, PAX6, GP1BA, CFH, SYT13, PFN1, SREBF1, ZC3HAV1, NR3C1, SCN7A, GRIA2, MUS81, PFDN5, FOXF2, CXCR5, FXYD1, ETV5, MAPK8IP2, EPHA2, PAK1, SPN, ZDHHC7, SPINK1, TGOLN2, FURIN, SOCS1, POLR3D, ZNF830, MAP3K8, WNT3A, DNER, FZD9, CNP, CAV3, MARCHF11, CTSS, FLT4, RABL2B, RNFT1, TNF, CHMP4B, GPRC5B, PLEKHG4B, PLAAT4, THOC7, SNW1, SLF1, SLC17A6, MRPL47, GATM, MMP2, CEP44, OPRD1, COX8A, SCNN1B, RASAL3, SPRR2E, DUSP1, PRSS56, RBCK1, MPHOSPH8, SPHK2, CHID1, PITHD1, DRG2, VEGFA, CDKN2B, CLIC3, IDI1, SWI5, SYCE2, POU3F2, LRRC55, MESP1, RDX, CXCL5, SOX17, CFAP410, CTSH, HSP90B1, MTNR1B, MYO1A, ITGB4, FOXL2, RIPOR2, HIF3A, ZFYVE28, TREM2, FGF23, ITGA5, EPS8L3, SLC24A4, EREG, EMD, PRIM1, CLCNKB, EFNB1, HS6ST1, ELAPOR1, SWAP70, CDKN2A, CD200R1, NAA16, DLG4, TMEM100, PDE9A, CD200, HSPB8, PIP4K2B, DCAF13, MEPCE, PBX1, GPM6A, SORL1, BTK, EPPIN, IL6, COL4A3, MAPK14, TRIB1, CRH, UBE2A, YWHAG, IDS, SOS1, SDCBP, CBARP, KCNIP3, PRUNE1, CTNNA1, KCNK2, CIDEB, ROGDI, PARVA, TTLL3, ZNF324, RBM5, GAL, NR0B2, NAGLU, CHRM1, NIP7, EEF1A2, GIPC1, MRPS30, INHBB, PAX8, PLD6, SRXN1, LIPA, DOCK5, PRXL2C, SOS2, CDK5R1, FKBP10, STT3B, DGKI, WNT2B, RBP4, CRY1, LAT, PRNP, CYP2J2, PECAM1, HSPA1A, CTSL, RGMA, NTN1, SPTBN1, KCNC3, IL23A, ITGA2, KMO, CRK, EML3, MAP2K2, FAM20C, MED13, GALNT2, CLDN1, NEFH, VAMP3, SERPINB12, STXBP2, SEMA4A, RGCC, RBM14, ATP5MC3, NEXN, ESRRA, SRF, SOX30, ORAI3, TNFAIP6, IMPDH2, SPINK5, RAB27B, FXR1, PLSCR1, SYNJ2BP, GAS6, PPP4R2, DDRGK1, EIF2B2, TLR3, IFI16, RARRES2, THOC1, ELAVL4, NFKBIA, HK1, MC2R, GLI1, PSMD10, PKN2, LILRB1, FOXH1, MTBP, KLK7, NUP42, KRT9, NDUFA8, NGFR, GNPTAB, TPCN2, SLC44A5, WHR1, MTFR1, SLC17A7, HDAC2, PUM2, LPCAT1, CITED2, CHRM4, EFNA3, CHAF1A, IGFBP2, HRAS, PHF10, NPHS1, TTBK1, ITGB3BP, GHRH, SLC4A10, NRIP1, CXCL9, LANCL2, LYN, ENPP7, EHMT1, LILRA5, DDX5, GSTM1, MAD2L1, TNPO2, FADD, OPRL1, LSM6, SYT11, IST1, MAML1, CDK2AP1, LAMTOR1, RNF183, FOXO4, DEFA6, SERPINB5, SNRPN, WNT4, TCF7L2, WNT1, SLC15A3, RBM19, REST, TENT4B, LRP8, OAS1, FIGN, FTH1, PTK2B, HNRNPH2, TRPM4, CNIH3, MAPK1, DNAAF4, TAPT1, CD93, MRE11, KCNG4, FBXO44, PCID2, PER1, MPP1, RBMY1E, ST3GAL1, TIMM9, DYNLL1, MN1, NF2, DTNA, ELMO1, CTBP1, SPTBN2, SYTL1, PTPRC, PVRIG, FFAR1, RNASEH2B, FOSL1, TMEM176B, IGFBP5, HEXIM1, F2RL1, HOXA11, PIWIL2, NLGN3, ZDHHC5, MAPK8IP3, PLSCR4, HSPA5, SCG3, SSH1, PAWR, KCNJ12, TRIM33, RPL7, H2BC12, ERCC2, MYO7A, KIF27, FGF13, CFAP97D1, OR4S1, GBA1, ZMIZ1, HDAC6, COPS5, NLRP2B

Column: peerj-13-20467-s006.xlsx-c5_go_v2023_2_Hs_symbols-Unnamed_279
Genes (631): CDKN2C, HSPBP1, PPP1R12A, KCNB1, PJA2, PFN1, HDX, VILL, FUZ, RCC2, WT1, PTTG1IP, FGF7, SWSAP1, RPL12, FAM110C, WNT5B, NLRP3, EIF4G1, SCAP, FXYD5, HTR2B, INS, FNIP1, VAC14, SLC7A11, ZDHHC9, COPS2, CNKSR2, KLRC4, SPTA1, EML4, UBE2B, GPS2, CYBA, FFAR2, NRDC, CUL7, HRG, MCOLN1, HMX1, TESC, RPS6KB1, ATP5ME, HIKESHI, MAP4K4, PUM1, MPP7, CXCR6, PLIN1, SP1, RADIL, IL23R, SPTLC2, MC3R, OR4S2, TRIM35, CFLAR, CNTF, HSPB1, EREG, SLC8A1, FYCO1, THOC5, SORCS3, MYL11, MYO3A, ITK, KCNIP4, DOP1A, RAB3B, LPCAT3, EGLN1, MEN1, CLIC4, PTK2B, FOXC1, ITGB1BP1, LARP7, SIRT2, IRF3, GFUS, SOX9, ERMN, STMN1, DUT, EDN1, CIROP, RASGRP1, CLTB, PTPN6, RPL8, RIPK2, MAP3K7, ZNFX1, ZNF675, FZD10, CLEC7A, MDM4, NUP43, SLCO1C1, PTGS2, SOCS5, CHRM5, SOX2, CDK1, ECT2, VMA22, FADD, MILR1, MAPT, SLC17A7, TFR2, GP1BB, HOXC4, NCR1, STAC2, RHOG, JAG1, RBM15, FADS6, NARS2, RAD51D, HDAC7, PIAS3, MAP3K13, MYO18A, SLC17A8, KCNJ2, FGG, LATS1, EPX, RNF185, CRLF1, H3C6, CYSLTR1, THBS1, THAP4, TSC2, MRGBP, EIF2B4, SYTL2, HECW1, PPIA, YWHAZ, FGF3, NDFIP1, SYVN1, TCF7L1, ERCC3, LPAR1, TARM1, KBTBD13, MCU, RNFT2, PARP6, KANK2, CCNG1, NOTCH1, FBXL22, MAPK1, NOS1, PLEKHM2, CLDN4, IGSF8, GNPTG, EPC2, GBA1, SLCO1B1, GALR1, LTK, KCNH1, TCL1A, MMP20, GALK1, CNTNAP2, RPP25L, ZNF207, PTPN11, TTLL8, MAPK13, CHTOP, MYOG, KCNIP2, CHGA, ITGA2, ZMIZ2, DNAAF4, RIDA, OR51E2, SPEN, TBC1D3H, DNAI1, CDK2AP2, CEP63, PIP4K2C, HSPG2, NUS1, PRDX2, OPRK1, FERMT3, FASTKD3, PSRC1, CD24, ESR1, PAX2, KCNE1, DIAPH1, PIP5K1A, SLC26A1, LRIG1, TERT, CHIT1, EPHB2, CDC42, FOS, MUTYH, METTL1, TRRAP, KDR, OR2M7, DGAT1, CLN3, MECP2, SLC25A21, PRUNE1, THRAP3, PLA2G3, GP6, FUT7, STXBP3, RBM25, ITGB3, MAPK7, SERPINB13, SPACA1, DOCK7, TAF8, TTC21B, NR1H2, TOMM20, BUB1, TMEM98, E2F8, NR0B2, TRAM1, CLCF1, FMN1, PTPRR, RPTOR, CRY2, HTR2C, CREBZF, FECH, RGS4, KIF11, TRIM62, FOXI1, MAS1, MED14, HLA-DQB1, DPP4, NBR1, ZNF655, KLK8, CEP89, CTNNB1, SPTBN4, GHRL, FBH1, VTI1B, HMGCS1, NSD1, FKBP1A, NEFH, KCND2, DLGAP1, TSG101, SOX4, P2RX7, KCNC4, PER2, MAPK8IP3, RBMX2, OSR1, GAS6, NEFL, ZSWIM6, STIM2, SKI, CYP4Z1, TNR, NAPG, KEL, CFAP45, KRT20, ZPR1, OSBPL11, DAG1, JTB, FXR1, SNU13, FIGNL1, SOS2, TCF7L2, PF4, RCN1, FOXP1, IL31RA, TMEM41B, SBDS, ST6GALNAC1, ROCK1, P2RX1, SLC17A4, MARCHF2, COPS5, ELMO2, JARID2, ZFP36L2, SEPTIN7, GSK3B, PLEKHG5, GK, P2RY12, PBRM1, CSH2, NCDN, CPSF3, OR4M1, VAMP5, DHRS4, NDUFS3, E2F7, CCL19, EN1, SYCE3, LSM7, FCRL6, PRKAB1, SREBF2, TWSG1, KCNRG, TRIB2, STRN3, PSPH, TPD52L1, GALNT3, HELT, ELN, DDT, PKN3, LGALS1, HSPA1B, TGFB1, SOX18, RGS14, PIAS4, GOLT1A, GABBR1, GLG1, SYK, CXCR2, CERS5, RYR2, TCAP, IGF2, SPART, NFASC, PIK3R4, NSUN2, G2E3, CTBP2, PRSS27, TACR1, MAPK3, IL6R, CBL, H3C13, MAP3K11, PSEN1, VEGFC, DCDC2, IREB2, SLF2, RAB31, SEMG2, GOLGA8H, CD83, COPZ2, VEGFA, GATA2, GRB2, SCN7A, PTPRM, MTLN, RFXANK, RNASEH2C, IL1B, NKX3-1, MAGEA3, RAB11FIP2, SLC13A4, MPO, SNAI2, FGD6, GRIA3, NECTIN1, ENG, GRM5, POLR3F, SPN, H2BC12L, CHPF, TNRC6A, HIPK3, TMED1, FLOT1, PDLIM4, G6PD, IMPACT, KCNQ4, IDI2, CFTR, ILKAP, LPXN, EHMT2, MTSS1, HTATIP2, LRP2, CRACR2A, RELA, SLC48A1, PRAME, DPF3, PIN1, CDKN1A, CISH, WNT10A, NEBL, MTFR1L, CDC42BPB, CYB5R3, COA6, SSB, CRKL, CEBPA, CHCHD4, WNT4, STAT3, WNT7B, CDKN2B, PRKCZ, TASOR, MUC1, LRRK2, GRIK1, SCN1B, OXA1L, TWIST1, PAX9, LANCL3, HEXIM2, INPPL1, FSD1, CTSV, NLRP12, ZNF398, PIDD1, TLR4, TNFSF10, PCM1, FSCB, CLDN10, TRIM10, PPBP, SCN8A, EMB, PAK2, TNPO3, ST3GAL2, PFN2, WNT7A, ESR2, EP300, SEMA4B, OR52J3, SPP1, DEDD, NKAP, OPRM1, SLC1A1, RIT2, GDI1, SSH2, PCK2, SCGN, ITGA6, NCKAP1L, ETV6, SPRY4, LYN, HSF1, PLCB1, KIRREL3, SHH, PYGB, RBMY1F, ESRRB, CROCC, RAB29, EFNB3, NDUFA9, MAPK8IP1, CNR1, TFB1M, POU2F3, FMO1, PTPRB, MRPL48, FANCC, SMG1, STAT6, ECSCR, TXN, UMOD, LAMTOR2, IGFBP3, MET, DLG3, MAP2K1, NUDT4B, FZD9, FBXO45, CTSO, PLD1, MAJIN, SYT15, RABL3, PDGFRA, IFNL3, SETD2, MLH3, DSCC1, GPR174, KLF2, SLC15A4, SPTBN2, DAB1, HK2, SERPINF2, STOML2, SLC38A3, HRAS, GCG, CTTN, FYN, DZIP1, PIK3C2B, SMCR8, SYT4, CYP11B2, ITGA3, OR51Q1, PRIMPOL, FLRT3, MSMP, GIGYF2, NCOA1, LCP2, DSCAM, FAM111B, TNFAIP3, RAPGEF3, RDH10, GLI2, CHAF1B, TNF, OAS2, OGG1, MEOX2, MRPS31, WNT5A, IL1RAPL1, PLEC, GSTM2, IFNLR1, KCNAB2, IFT172, INPP5K, ENPP7, GJA5, SETD3, NPPA, LUM, NLGN4X, WBP1L, DEPTOR, IYD, HOXA13, CYP2S1, EFNB2, MEFV, CHD3, MLYCD, GBP1, NFE2L2, MYBL1, FOSL2, DEFB1, PLAAT2, HAPLN4, NSL1, LBH, NKX2-5, RPS6KA1, EEF1B2, HNRNPH3, CCN2, GORASP2, PCK1, EDN2, CEACAM6, SELENOP, ITPA, FSTL1, TMEM18, DTNB, ZGPAT, SPRR2F, POU3F3
